Paper: PMC10166697
Source: Rummagene, which extracts columns of genes from supplementary tables. Genes are given as human symbols even where the study used another organism, and not in the table's order.

Column: 41423_2023_1027_MOESM4_ESM.xlsx-Sheet1-Unnamed_3
Caption: Supplementary table 4
Genes (360): ACAP3, ACRBP, ADAM8, ADAP2, ADGRE2, AGER, AKAP5, AKT1, ALDH1A1, ANKRD13D, ANKRD23, AP1G2, ARHGAP45, ARL2BP, ARMCX1, ARRB2, ASPSCR1, ATG16L2, ATP11A, BCL6, BTN3A3, C1orf216, C1orf56, C2CD2L, C6orf47, C9orf72, CACNA2D4, CALR, CAPN10, CASP2, CASS4, CBLN3, CCDC152, CCR2, CD300E, CD4, CD40LG, CD8A, CD8B, CD93, CDCA7, CDKN2D, CEBPD, CELA1, CHST13, CHST2, CIMAP1B, CISD3, CISH, CLDN23, CLEC2B, CLEC4D, CLIC2, CLN8, CMC1, CNOT8, COL9A3, CRYZL1, CSAD, CST7, CTSB, CTSH, CTSW, CUTA, CYB5B, CYBB, CYP1B1, CYTH1, DCAF15, DEK, DHCR24, DLEU7, DNAH10, DPEP2, DSEL, DUS3L, DUSP14, DYNLL1, DYNLL2, EEF1B2, EHD1, ELMO3, EMILIN2, ENO3, ENSA, EPOP, EPS15L1, ESYT2, ETS2, FAAH, FAM20C, FAM53B, FBXL16, FBXO9, FCGBP, FCGR2C, FCN1, FGD6, FGFBP2, FLVCR2, FOXD1, FUT7, FUZ, FZD1, GABARAPL1, GABBR1, GAMT, GAS6, GATA6, GATD3, GDI1, GDPD3, GDPD5, GGA1, GNAQ, GOLGA8J, GORASP2, GPSM3, GRK2, GTF2H2, GUCY2D, HAUS5, HAX1, HDAC7, HEATR6, HLA-DMB, HLA-DRA, HNRNPL, HOXB7, HUS1, IFNGR2, IFT20, IFT80, IGF2R, IGSF6, IL2RB, INF2, INPP5E, IRAK3, IRF3, IRS2, ITGAM, ITIH4, KBTBD11, KCTD12, KIAA1328, KIAA1958, KIR2DL3, KIR2DS1, KLHL6, KLRC2, KLRC3, KLRC4, KLRC4-KLRK1, KLRD1, KLRK1, KNTC1, KPNA3, KYNU, LAG3, LFNG, LGALS8, LGALS9, LILRA3, LILRA4, LILRA6, LILRB1, LILRB5, LOC102723996, LOC102724023, LOC107987292, LOC107987441, LOC728392, LPCAT1, LRCH4, LTB4R, LY6G5B, LY86, LYZ, LZTR1, M6PR, MAF, MAFK, MAGEF1, MAMDC4, MAML3, MARVELD1, MAT2A, MATCAP1, MBOAT1, MED11, MED25, METRN, METTL5, MNDA, MPEG1, MPPE1, MPZL2, MRC1, MROH6, MS4A4E, MTMR11, MUSTN1, MYC, NAA80, NABP1, NAIP, NAXD, NCF1, NCF4, NDUFB8, NEK7, NLRP1, NOD2, NPEPL1, NPIPA5, NPIPB3, NPIPB5, NUDT11, NUDT16, OVGP1, OXER1, P2RY13, PCSK7, PDCD2L, PDIA3, PDK4, PDLIM1, PDZD4, PGRMC2, PHAX, PHPT1, PIEZO1, PIP5K1C, PISD, PKM, PLAAT4, POLR3E, PPP1R3E, PRMT6, PRR22, PRSS23, PTPRC, QPCT, RAB20, RAB3D, RASAL3, RASGRP2, RBBP7, RBP7, RCBTB1, RETREG2, RGS18, RHOBTB2, RHOBTB3, RIMBP3, RIMBP3B, RIMBP3C, RMND5A, RNASET2, RNF166, RNF215, RNPC3, RPS27A, RPTOR, RSKR, RTL6, SAMD8, SAP18, SBK1, SCART1, SCRIB, SDF4, SERPINB6, SETBP1, SGSH, SH2D1B, SIAE, SIGLEC15, SIN3B, SIRPB2, SLC10A3, SLC11A1, SLC16A5, SLC18A2, SLC22A15, SLC25A37, SLC31A2, SMIM10L1, SNRNP70, SNX30, SOWAHC, SOWAHD, SPIN3, SPPL2B, SPSB1, ST14, ST7L, STX3, STXBP2, SULT1A4, TAPBP, TASL, TBC1D2, TBC1D3, TBXAS1, TCTA, TELO2, TGFBI, THEMIS, TIMP2, TLR1, TLR2, TLR7, TMC6, TMEM109, TMEM154, TNFRSF10D, TNFRSF25, TNFRSF4, TNFSF8, TNIP3, TOLLIP, TOP3B, TPCN2, TPST2, TRADD, TRIM66, TRIP6, TRMT10C, TSR2, TVP23B, TYK2, UBA1, USP4, VENTX, VIPR1, VNN1, VPS26B, VPS52, VWF, WDR55, WDR83OS, WDR86, WIPF1, XXYLT1, ZBTB18, ZDHHC8, ZFTA, ZGLP1, ZMIZ2, ZMYM6, ZNF208, ZNF22, ZNF366, ZNF428, ZNF579, ZNF80, ZNF813, ZNF839

Column: 41423_2023_1027_MOESM3_ESM.xlsx-Sheet1-Unnamed_3
Caption: cells were significantly upregulated in blood CD57+ CD4+ TEM, including FGFBP2 (also known as KSP**3**)  Supplementary table 3
Genes (376): A1BG, ABCA2, ABCC1, ACAP3, ACE, ADAM8, ADAT3, ADGRG5, ADHFE1, ADRB2, AGMAT, AIRE, AJM1, AKNA, AKT1S1, ANAPC16, ANKRD11, ARPC2, ARPC5L, ARRB2, ASCL2, ASPSCR1, ATP1A1, ATP5PO, B3GALT2, B3GNT9, B4GALT5, BCAS4, BCL6, BRD2, C1QBP, C1orf115, C1orf21, C2CD2L, C8G, CABLES2, CACNA2D4, CALM3, CARMIL2, CARNS1, CASTOR2, CAVIN1, CBR3, CCR10, CCR4, CCR6, CCR7, CCR8, CD300A, CDC14A, CDC50B, CDKN1B, CDR2, CHMP7, CHN1, CHST7, CISD2, CLDND2, CLIC5, COX7C, CREBL2, CST7, CTSW, CYB561D2, CYBA, DAB1, DAD1, DCHS1, DCK, DCUN1D2, DLG5, DMTF1, DNAJC30, DNPH1, DRD4, DSEL, DUS3L, ECE1, EEF1G, EEF2, EEIG1, EEIG2, EEPD1, EFHD2, EIF3E, EIF3H, ENO3, ENPP4, ETFB, FAM162A, FAM8A1, FANCG, FBXL16, FBXL8, FCGBP, FGFBP2, FGR, FOXO1, FOXP3, FUNDC1, FUT7, GAB3, GAL3ST4, GALNT10, GAMT, GARRE1, GCHFR, GCNT4, GDPD5, GFOD1, GIMAP1, GIMAP2, GINS2, GK5, GOLGA8M, GP5, GPR15, GPR25, GPR75, GPX7, GTF3A, GZMK, H4C15, HAPLN3, HGS, HS6ST1, HSBP1L1, ICOS, ID2, ID3, IFT57, IGFBP4, IGSF9B, IL2RA, INF2, INPP4B, IREB2, IRF3, ISM1, ITGA1, ITGA5, ITGAM, ITM2A, ITM2B, ITPKB, JAGN1, KCNMB4, KIZ, KLHL6, KYNU, LAPTM4B, LBHD1, LEF1, LEPROTL1, LGALS3BP, LILRB1, LIMD1, LIMS1, LLGL2, LOC105371932, LOC107987269, LPCAT1, LSM7, LTB, LTB4R, MAD2L1, MAFK, MAGEH1, MAMDC4, MAN1C1, MAP3K8, MB21D2, MBLAC2, MCUB, MED15, MFGE8, MIF, MITD1, MMP23B, MRC2, MRPL3, MTCL3, MYBL1, MYC, MYO1F, NAGLU, NAIP, NAP1L1, NAP1L3, NBEAL1, NBEAL2, NBPF12, NDC80, NEFL, NELL2, NFE2L3, NHERF1, NKG7, NME8, NMUR1, NOA1, NOL7, NOP53, NPM3, NSD3, NUAK1, NUDCD2, OSBPL5, OSBPL7, P3H3, PATJ, PATL2, PAXX, PCSK1N, PDCD2L, PDE4B, PDZD4, PEBP1, PHPT1, PIAS3, PIM2, PLEK, PLEKHA3, PLEKHF1, PLGLB2, PLP2, PLXND1, PNMA1, PPA1, PPP1CC, PPP1R2B, PPP5C, PRMT6, PRR5L, PRSS23, PTGDR, PTPN4, R3HDM4, RACK1, RAD17, RAPGEF1, RASAL3, RASSF1, RBM11, RDH10, REEP3, RGPD1, RGS19, RGS3, RHBDF2, RIMBP3, RIMBP3B, RIMBP3C, RNF115, RNF166, RNF213, RNPS1, RPL12, RPL13, RPL18A, RPL21, RPL22, RPL23, RPL23A, RPL24, RPL27, RPL29, RPL3, RPL30, RPL31, RPL35, RPL37, RPL37A, RPL39, RPL4, RPL5, RPL9, RPLP2, RPS12, RPS13, RPS16, RPS18, RPS2, RPS23, RPS25, RPS29, RPS3A, RPS5, RPS6, RPS7, RPS8, RRS1, RSL1D1, RTKN2, RTP5, S1PR4, SATB1, SCAMP4, SDF4, SELL, SEMA3G, SEMA4C, SERPINB6, SESN3, SETBP1, SF3A2, SH2B1, SH2D3A, SIGLEC9, SIX5, SLAMF9, SLC10A3, SLC11A1, SLC39A7, SLCO5A1, SMDT1, SOD1, SOWAHC, SOX8, SPIN4, SPON1, SPSB1, SPTBN1, STX3, SULT1A3, SULT1A4, SYDE2, SYNGAP1, TBC1D10C, TCEA3, TCF7, TEKTIP1, TIMD4, TMEM123, TMEM178B, TMEM204, TMEM238, TMEM45B, TMEM63C, TNFAIP8, TNFRSF10D, TNFSF8, TNXB, TOMM7, TPM3, TRABD2A, TRADD, TRIM16, TRIM37, TRMT10C, TSHZ3, TSPYL4, TSTD1, TTC16, TTC39C, TTC9, TTN, U2AF2, UBALD2, UBN2, USB1, USP24, USP49, VCL, VSIG2, WDR55, WNT1, XPNPEP2, ZC3H12D, ZEB2, ZMYM6, ZNF180, ZNF585A, ZNF681, ZNF776, ZNF90

Column: 41423_2023_1027_MOESM5_ESM.xlsx-Sheet1-Unnamed_3
Caption: To determine whether GzmA and GzmB expression in blood CD**5**  Supplementary table 5
Genes (363): ABCA2, ABCC1, ACE, ADAMTS1, ADRB2, AGMAT, AIRE, AJM1, AKAP5, AKNA, ALS2CL, APBA1, APOBEC3C, ARPC5L, ASCL2, ATAD3C, ATXN1L, B3GALT2, B3GNT9, B4GALT5, BLOC1S3, BRD10, C12orf75, C1orf115, C1orf21, C1orf216, C6orf47, C8G, CABLES2, CALR, CARMIL2, CARNS1, CASTOR2, CAVIN1, CBLN3, CBR3, CCL4, CCR10, CCR2, CCR4, CCR6, CCR7, CCR8, CD300A, CD4, CD40LG, CD48, CD8A, CD8B, CDC50B, CDKN1B, CDR2, CEBPE, CELA1, CHMP7, CHN1, CHST2, CISD3, CITED4, CLDND2, CLEC2B, CLIC5, CMC1, CNIH1, CPLANE1, CREBL2, CST7, CTSC, CTSW, CXCR1, CYSTM1, DAB1, DCHS1, DHCR24, DLG5, DLL1, DUSP4, DUSP8, DYNLL1, EBP, ECE1, EEF1A2, EEF1G, EEIG1, EEPD1, EFHD2, EIF3E, ENPP4, EPOP, ERBB3, ETFB, FAM53B, FAM8A1, FBXL16, FBXL8, FGFBP2, FGR, FOXD1, FOXP3, FUT7, FXYD7, GAB3, GABARAPL1, GAL3ST4, GALNT10, GARRE1, GCHFR, GCNT4, GFOD1, GNAQ, GNAZ, GOLGA8M, GP5, GPC2, GPR15, GPR25, GPR27, GPR75, GRAPL, GSTK1, GTPBP10, GZMA, GZMK, HAPLN3, HIRA, HOXB7, HS6ST1, HSBP1L1, HTT, ICOS, ID2, ID3, IFT57, IGF2R, IGFBP4, IGSF9B, IL12A, IL27RA, IL2RA, IL2RB, IL6ST, IL7R, INF2, INPP4B, IRF1, IRS2, ISM1, ITGA1, ITGA5, ITM2A, KBTBD11, KCNMB4, KCNQ1, KIR2DS1, KLHL6, KLRC2, KLRC3, KLRC4, KLRC4-KLRK1, KLRG1, KLRK1, LAG3, LAPTM4B, LDOC1, LEF1, LEPROTL1, LGALS3BP, LILRB1, LIMD1, LIMS1, LLGL2, LOC102723996, LOC102724200, LOC105371932, LPCAT1, LTB, MAN1C1, MAP10, MAP3K8, MAPK1, MB21D2, MCRIP2, MCTP2, MCUB, MDC1, MED15, METRNL, MFGE8, MIMS2, MITD1, MRC1, MRC2, MRPL3, MSC, MTCL3, MVB12B, MYBL1, MYC, MYO1F, NABP1, NAP1L1, NBPF15, NCF4, NEFL, NELL2, NFE2L3, NHERF1, NKG7, NME8, NMUR1, NOG, NOTCH1, NR1D1, NUAK1, OSBPL5, P3H3, PARD6G, PASK, PATJ, PATL2, PAXX, PCSK1N, PIM2, PIP4P2, PLCG2, PLEK, PLP2, PPA1, PPP1R14B, PPP5C, PRKCB, PRR5L, PRSS23, PTGDR, PTGDR2, PTPN4, PTPRC, PUM2, R3HDM4, RAP2A, RASSF1, RBM11, RDH10, REEP3, RGCC, RGPD1, RGS18, RGS3, RHBDF2, RHOB, RHOBTB3, RHPN1, RMND5A, RNF115, RNF213, RPL12, RPL22, RPL23, RPL4, RPL5, RPS13, RPS18, RPS25, RPS28, RPS5, RPS6, RPS8, RPTOR, RSL1D1, RTKN2, RTL6, RTN4RL1, SAMD3, SAMHD1, SATB1, SBK1, SCAMP4, SCART1, SCD5, SELL, SEMA3G, SESN3, SETBP1, SH2D1B, SH2D3A, SH3BP2, SIAE, SIGLEC9, SIPA1, SIX5, SLAMF9, SLC18A2, SLC25A20, SLC25A4, SLC2A1, SLC39A7, SLCO5A1, SMDT1, SMYD2, SNTB1, SOWAHC, SOX8, SPIN3, SPIN4, SPINT2, SPON1, ST8SIA6, STARD10, SYDE2, SYNGAP1, TBC1D25, TCEA3, TCF7, TESMIN, THEM4, THEMIS, TLCD2, TMEM123, TMEM154, TMEM178B, TMEM204, TMEM238, TMEM45B, TMEM63A, TNFAIP8, TNFRSF10A, TNFRSF10D, TNFRSF13C, TNFRSF25, TNFSF8, TPST2, TRABD2A, TRADD, TRAT1, TRIB2, TRIM16, TRIM37, TRIP6, TSHZ3, TTC16, TTC39C, TTC9, TTN, UQCC2, USB1, USP24, USP49, UST, VCL, VIPR1, VSIG2, VWA7, WDR86, WNT1, XPNPEP2, ZBTB24, ZC3H12D, ZFTA, ZGLP1, ZNF439, ZNF490, ZNF681, ZSWIM1

Column: 41423_2023_1027_MOESM2_ESM.xlsx-Sheet1-Unnamed_3
Caption: we purified CD57+ CD4+ TEMRA and CD57+ CD4+ TEM from three healthy donors (Fig. **2**)  Supplementary table 2
Genes (348): ABCC5, ACTR3B, ADGRE2, ADRA2B, AGER, AGPS, AKAP5, ALG10, AMIGO2, ANKRD23, AP3S1, APOL2, APOM, ARHGAP31, ATAD3C, ATAT1, ATP11A, B4GALT7, BIVM, BORCS5, BRPF1, BTBD2, BTBD8, BTN3A3, C11orf96, C6orf120, CA13, CASP2, CBLB, CBR3, CCDC14, CCDC15, CCDC152, CCDC85C, CCL4L2, CCNI, CCR2, CCR7, CD40LG, CD84, CDC25B, CDIPT, CELSR3, CEP164, CEP85L, CHCHD1, CHPT1, CHST15, CKAP2, CLEC4A, CLEC4E, CLN3, CLSTN3, CNNM3, CNOT8, CNTNAP2, COL6A2, COX17, CREB1, CRELD2, CRK, CSNK1A1L, CSNK2A2, CTSH, CYP27A1, CYRIA, CYTH1, DALRD3, DDX56, DGKQ, DHX34, DMAP1, DMTF1, DNAJC3, DOLK, DOLPP1, DPY30, DSEL, DUS3L, EAF1, EEF1B2, EGR4, EIF3D, EIF4G2, ELF4, ELOVL5, ENSA, EXD3, EXOC4, EXOSC3, FAM110A, FAM120C, FBXO30, FBXO34, FBXO4, FCSK, FGFR1OP2, FKBPL, FN3KRP, FNIP2, FNTA, FTO, FYB1, GABARAPL1, GAL3ST4, GALNT11, GAMT, GARRE1, GART, GBP5, GCDH, GDPD5, GINS2, GNA13, GNAZ, GNB4, GOLGA6L10, GOLGA8J, GORASP2, GPR15, GPR25, GPR75, GRK2, GSKIP, H2AB2, H2AB3, H2BC12, H4C11, H4C16, HAX1, HDHD3, HLCS, HNRNPLL, HOMER3, HPS4, HSD17B8, HUS1, ID3, IDNK, IFI16, IFI27L1, IFT80, IL10, IL10RA, IL18BP, IMP4, INPP4B, INPP5E, INTS10, INTS6L, ITGAM, KIAA0586, KIAA0825, KIAA1328, KIR2DL3, KLHL22, KLHL6, KLLN, KLRC2, KLRC3, KLRC4, KLRC4-KLRK1, KLRD1, KLRK1, KPNA3, LAGE3, LAMTOR4, LCN10, LCNL1, LCORL, LEAP2, LFNG, LGALS8, LILRB2, LIX1L, LOC102724117, LRRC28, LTB, LY6G6F, LZTR1, M6PR, MAFK, MARCKSL1, MGRN1, MINDY3, MORN1, MRPL45, MRPL55, MRPS35, MTCL3, MTNAP1, MXI1, MYL12B, NAA80, NAGA, NAIP, NAP1L2, NBEAL2, NCF4, NDRG1, NECAP2, NFKBID, NGLY1, NKAP, NME4, NOB1, NOD2, NPAT, NPIPB6, NPM3, NUAK1, NUDT4, OGT, OSBPL5, PABPC1, PANK4, PATL2, PCGF1, PCMTD2, PCNP, PDCD1, PDGFB, PDP1, PDXK, PLCD1, PLEKHF1, PLEKHG3, PLGLB2, POGZ, POLR3E, POU2F2, PRH2, PRKAR1A, PSMC3, PSME3IP1, PTPN1, PTPN7, PUDP, QKI, RAB18, RAP1GAP2, RAPGEF1, REC8, RIMS3, RNASEL, RNF217, RNPS1, RPIA, RPS24, RPS3, RTKN2, RTL8B, RUMY2, SAMD4B, SAP18, SBK1, SCAMP3, SCGB2B2, SCRN2, SERF2, SETX, SH2D1B, SKI, SLC10A3, SLC25A28, SLC25A33, SLC3A2, SLC49A4, SLF2, SNRPA1, SPICE1, SPON1, SPR, SRFBP1, SRP14, SRSF7, STAT2, STK11, STX3, SUPT5H, SUPT6H, SWAP70, SYDE2, SYNGR1, SYNPO2, TAB3, TACC3, TBCEL, TBX20, TCAP, TCEA3, TEKTIP1, TFPT, THEM6, THEMIS, TIGD1, TIMD4, TIPIN, TLE3, TM6SF1, TMC6, TMEM131, TMEM256, TMEM260, TMEM43, TNFRSF13C, TNFRSF25, TNIP3, TOP3B, TOX, TPH1, TRADD, TRAF1, TRIM38, TRIP11, TSPAN13, TTC14, TTC17, TTN, TUBB, TUSC1, UBQLN1, ULBP3, UNC13D, USP35, UXT, VAMP1, VPS37B, VPS41, WDR55, WDR86, WNT3, XBP1, XPC, ZAP70, ZFTA, ZFYVE28, ZMYM4, ZMYND19, ZNF180, ZNF248, ZNF276, ZNF439, ZNF496, ZNF514, ZNF529, ZNF585A, ZNF770
